Source: Rummagene, which extracts columns of genes from supplementary tables. Genes are given as human symbols even where the study used another organism, and not in the table's order.

Genes (6): C3 C4A C5 C6 C7 C9
Column: plants-12-03199.nxml--Chromosome
Caption: trans-effect DEGs randomly or partially affected each chromosome of aneuploidy in TC2. The results (**Table 2**)  Detailed information on trans-effected dysregulated genes along each of the normal chromosomes in the comparison of NBP vs. TC2C1C3C4C5C6C7C8C9

Paper: PMC10536521
